Paper: PMC11810794
Gene lists read by software from the paper's tables and supplementary files (Rummagene). Names were converted to human gene symbols, whatever the organism studied; row order is not kept.

Column: 41592_2024_2534_MOESM5_ESM.xlsx-Extended_Data_Fig_7b-Unnamed_2
Genes (7): C2, C3, C4A, C5, C6, C7, C9

Column: 41592_2024_2534_MOESM5_ESM.xlsx-Extended_Data_Fig_7c-Unnamed_2
Genes (8): C12orf57, C2, C3, C4A, C5, C6, C7, C9
